Paper: PMC11727917
Gene lists read by software from the paper's tables and supplementary files (Rummagene). Names were converted to human gene symbols, whatever the organism studied; row order is not kept.

Column: jcm-13-07635.nxml-Table_3-Gene
Genes (20): ATM, ATR, BAP1, BARD1, BRCA1, BRCA2, BRIP1, CDK12, CHEK1, CHEK2, MRE11, NBN, PALB2, POLQ, RAD50, RAD51, RAD51B, RAD51C, RAD51D, XRCC2

Column: jcm-13-07635.nxml-Table_4-Gene
Genes (20): ARID1A, ARID1B, ARID2, ARID5B, CREBBP, DNMT1, DNMT3A, DNMT3B, EP300, KDM5A, KDM5C, KDM6A, KMT2A, KMT2B, KMT2C, KMT2D, SETD2, SMARCA2, SMARCA4, SMARCB1

Column: jcm-13-07635.nxml-Table_5-Gene
Genes (21): ALK, EGFR, EPHA1, EPHB1, ERBB2, ERBB3, ERBB4, FGFR1, FGFR2, FGFR3, FGFR4, IGF1R, INSR, MET, NTRK1, NTRK2, NTRK3, PDGFRA, PDGFRB, RET, ROS1
